Paper: PMC4427263
Gene lists read by software from the paper's tables and supplementary files (Rummagene). Names were converted to human gene symbols, whatever the organism studied; row order is not kept.

Column: tacg-8-109.nxml--Gene_locus
Caption: analyzed either by association and/or segregation studies or by analyses of gene expression levels (**Table 2**)  Summary of genes investigated as possible modifiers for X-linked adrenoleukodystrophyFatty acid metabolismABCD2ABCD3Inflammation-relatedTNFaMOGCD1IL6HLASOD2Vitamin B12 metabolismABCD4TCN2DHFRCBSMTRMTHFRMTRRRFC1
Genes (13): MTHFR CBS MTRR MTR ABCD4 SOD2 IL6 DHFR ABCD3 RFC1 ABCD2 MOG TCN2
